Paper: PMC5915161
Gene lists read by software from the paper's tables and supplementary files (Rummagene). Names were converted to human gene symbols, whatever the organism studied; row order is not kept.

Column: oncotarget-09-17876-s002.xlsx-File_S1-Table-Gene
Caption: normal, fold-changes and P-values for each KLK and cancer are included in Supplementary Materials (**Supplementary Table 1**)
Genes (15): KLK1, KLK10, KLK11, KLK12, KLK13, KLK14, KLK15, KLK2, KLK3, KLK4, KLK5, KLK6, KLK7, KLK8, KLK9

Column: oncotarget-09-17876.nxml--Gene
Caption: cancers (>5 fold up or down and AUC > 0.90) are shown in Table **2**  KLK genes with excellent biomarker potential in 15 different cancer typesKLK6KLK7KLK8KLK10KLK2KLK3KLK4KLK15KLK13KLK1
Genes (10): KLK1, KLK10, KLK13, KLK15, KLK2, KLK3, KLK4, KLK6, KLK7, KLK8
